Paper: PMC10559873
Source: Rummagene, which extracts columns of genes from supplementary tables. Genes are given as human symbols even where the study used another organism, and not in the table's order.

Column: mmc7.xlsx-S7-Unnamed_1
Caption: Multimedia component 7
Genes (235): ABAT, ABCC2, ACACA, ACHE, ACP3, ADCY2, ADH1A, ADH1B, ADH1C, ADRA1A, ADRA1B, ADRA1D, ADRA2A, ADRA2C, ADRB1, ADRB2, AHR, AHSA1, AKR1A1, AKR1C3, AKT1, ALOX5, APP, AR, ATP5F1B, BAX, BCL2, BCL2L1, BIRC5, CA2, CALCR, CASP3, CASP7, CASP8, CASP9, CAT, CAV1, CCL2, CCNA2, CCNB1, CCND1, CD40LG, CDK1, CDK2, CDK4, CDKN1A, CDKN2A, CHEK1, CHEK2, CHRM1, CHRM2, CHRM3, CHRM4, CHRM5, CHRNA2, CHRNA7, CHUK, CLDN4, COL1A1, COL3A1, CRP, CTRB1, CTSD, CXCL10, CXCL11, CXCL2, CXCL8, CYP1A1, CYP1A2, CYP1B1, CYP3A4, DPEP1, DPP4, DRD1, DRD2, DRD5, DUOX2, E2F1, E2F2, ECE1, EDN1, EDNRA, EGF, EGFR, ELK1, ERBB2, ERBB3, ESR1, ESR2, F10, F3, F7, FASN, FOS, GABRA1, GABRA2, GABRA3, GABRA5, GABRA6, GABRG3, GJA1, GRIA2, GSK3B, GSTM1, GSTM2, GSTP1, HAS2, HIF1A, HK2, HMOX1, HSD3B1, HSD3B2, HSF1, HSP90AB1, HSPA5, HSPB1, HTR2A, HTR2C, HTR3A, ICAM1, IFNG, IGF2, IGFBP3, IKBKB, IL10, IL1A, IL1B, IL2, IL4, IL6, INSR, IRF1, ITGB3, JUN, KCNH2, KCNMA1, KDR, LTA4H, MAOA, MAOB, MAP2, MAPK1, MAPK14, MAPK8, MCL1, MDM2, MET, MGAM, MMP1, MMP2, MMP3, MMP9, MPO, MT-ND6, MTOR, MYC, NCF1, NCOA1, NCOA2, NFE2L2, NFKBIA, NOS2, NOS3, NPEPPS, NPM1, NR1I2, NR1I3, NR3C1, NR3C2, ODC1, OLR1, OPRD1, OPRM1, PARP1, PARP4, PCNA, PCOLCE, PDE10A, PDE3A, PGR, PIK3CG, PIM1, PLA2G4A, PLAT, PLAU, PON1, POR, PPARA, PPARD, PPARG, PPP3CA, PRKACA, PRKCA, PRKCB, PRSS1, PSMD3, PTEN, PTGER3, PTGES, PTGS1, PTGS2, PTPN1, PYGM, RAF1, RASA1, RASSF1, RB1, RELA, RUNX1T1, RUNX2, RXRA, SCN5A, SELE, SERPINE1, SIRT1, SLC2A4, SLC6A2, SLC6A3, SLC6A4, SLPI, SOD1, SPP1, STAT1, STAT3, SULT1E1, TGFB1, THBD, TNF, TOP1, TOP2A, TP53, TYR, VCAM1, VEGFA, XDH

Column: mmc4.xlsx-S4-SUPPLEMENTARY_TABLE_4_The_detail_of_drug_targets_VC_related-targets_and_Common_targets; mmc3.xlsx-S3-Unnamed_4
Caption: Multimedia component 4
Genes (241): ABAT, ABCC2, ACACA, ACHE, ACP3, ADCY2, ADH1A, ADH1B, ADH1C, ADRA1A, ADRA1B, ADRA1D, ADRA2A, ADRA2C, ADRB1, ADRB2, AHR, AHSA1, AKR1A1, AKR1C3, AKT1, ALOX5, APP, AR, ATP5F1B, BAX, BCL2, BCL2L1, BIRC5, CA2, CALCR, CASP3, CASP7, CASP8, CASP9, CAT, CAV1, CCL2, CCNA2, CCNB1, CCND1, CD40LG, CDK1, CDK2, CDK4, CDKN1A, CDKN2A, CHEK1, CHEK2, CHRM1, CHRM2, CHRM3, CHRM4, CHRM5, CHRNA2, CHRNA7, CHUK, CLDN4, COL1A1, COL3A1, CRP, CTRB1, CTSD, CXCL10, CXCL11, CXCL2, CXCL8, CYP1A1, CYP1A2, CYP1B1, CYP3A4, DCAF5, DIO1, DPEP1, DPP4, DRD1, DRD2, DRD5, DUOX2, E2F1, E2F2, ECE1, EDN1, EDNRA, EGF, EGFR, EIF6, ELK1, ERBB2, ERBB3, ESR1, ESR2, F10, F3, F7, FASN, FOS, GABRA1, GABRA2, GABRA3, GABRA5, GABRA6, GABRG3, GJA1, GRIA2, GSK3B, GSTM1, GSTM2, GSTP1, HAS2, HIF1A, HK2, HMOX1, HSD3B1, HSD3B2, HSF1, HSP90AB1, HSPA5, HSPB1, HTR2A, HTR2C, HTR3A, ICAM1, IFNG, IGF2, IGFBP3, IKBKB, IL10, IL1A, IL1B, IL2, IL4, IL6, INSR, IRF1, ITGB3, JUN, KCNH2, KCNMA1, KDR, LTA4H, MAOA, MAOB, MAP2, MAPK1, MAPK14, MAPK8, MCL1, MDM2, MET, MGAM, MMP1, MMP2, MMP3, MMP9, MPO, MT-ND6, MTOR, MYC, NCF1, NCOA1, NCOA2, NFE2L2, NFKBIA, NKX3-1, NOS2, NOS3, NPEPPS, NPM1, NR1I2, NR1I3, NR3C1, NR3C2, NUF2, ODC1, OLR1, OPRD1, OPRM1, PARP1, PARP4, PCNA, PCOLCE, PDE10A, PDE3A, PGR, PIK3CG, PIM1, PKIA, PLA2G4A, PLAT, PLAU, PON1, POR, PPARA, PPARD, PPARG, PPP3CA, PRKACA, PRKCA, PRKCB, PRSS1, PSMD3, PTEN, PTGER3, PTGES, PTGS1, PTGS2, PTPN1, PYGM, RAF1, RASA1, RASSF1, RB1, RELA, RUNX1T1, RUNX2, RXRA, SCN5A, SELE, SERPINE1, SIRT1, SLC2A4, SLC6A2, SLC6A3, SLC6A4, SLPI, SOD1, SPP1, STAT1, STAT3, SULT1E1, TGFB1, THBD, TNF, TOP1, TOP2A, TP53, TYR, VCAM1, VEGFA, XDH

Column: mmc4.xlsx-S4-Unnamed_2
Caption: Multimedia component 4
Genes (238): ABAT, ABCC2, ACACA, ACHE, ACP3, ADCY2, ADH1A, ADH1B, ADH1C, ADRA1A, ADRA1B, ADRA1D, ADRA2A, ADRA2C, ADRB1, ADRB2, AHR, AHSA1, AKR1A1, AKR1C3, AKT1, ALOX5, APP, AR, ATP5F1B, BAX, BCL2, BCL2L1, BIRC5, CA2, CALCR, CASP3, CASP7, CASP8, CASP9, CAT, CAV1, CCL2, CCNA2, CCNB1, CCND1, CD40LG, CDK1, CDK2, CDK4, CDKN1A, CDKN2A, CHEK1, CHEK2, CHRM1, CHRM2, CHRM3, CHRM4, CHRM5, CHRNA2, CHRNA7, CHUK, CLDN4, COL1A1, COL3A1, CRP, CTRB1, CTSD, CXCL10, CXCL11, CXCL2, CXCL8, CYP1A1, CYP1A2, CYP1B1, CYP3A4, DCAF5, DIO1, DPEP1, DPP4, DRD1, DRD2, DRD5, DUOX2, E2F1, E2F2, ECE1, EDN1, EDNRA, EGF, EGFR, EIF6, ELK1, ERBB2, ERBB3, ESR1, ESR2, F10, F3, F7, FASN, FOS, GABRA1, GABRA2, GABRA3, GABRA5, GABRA6, GABRG3, GJA1, GRIA2, GSK3B, GSTM1, GSTM2, GSTP1, HAS2, HIF1A, HK2, HMOX1, HSD3B1, HSD3B2, HSF1, HSP90AB1, HSPA5, HSPB1, HTR2A, HTR2C, HTR3A, ICAM1, IFNG, IGF2, IGFBP3, IKBKB, IL10, IL1A, IL1B, IL2, IL4, IL6, INSR, IRF1, ITGB3, JUN, KCNH2, KCNMA1, KDR, LTA4H, MAOA, MAOB, MAP2, MAPK1, MAPK14, MAPK8, MCL1, MDM2, MET, MGAM, MMP1, MMP2, MMP3, MMP9, MPO, MT-ND6, MTOR, MYC, NCF1, NCOA1, NCOA2, NFE2L2, NFKBIA, NOS2, NOS3, NPEPPS, NPM1, NR1I2, NR1I3, NR3C1, NR3C2, ODC1, OLR1, OPRD1, OPRM1, PARP1, PARP4, PCNA, PCOLCE, PDE10A, PDE3A, PGR, PIK3CG, PIM1, PLA2G4A, PLAT, PLAU, PON1, POR, PPARA, PPARD, PPARG, PPP3CA, PRKACA, PRKCA, PRKCB, PRSS1, PSMD3, PTEN, PTGER3, PTGES, PTGS1, PTGS2, PTPN1, PYGM, RAF1, RASA1, RASSF1, RB1, RELA, RUNX1T1, RUNX2, RXRA, SCN5A, SELE, SERPINE1, SIRT1, SLC2A4, SLC6A2, SLC6A3, SLC6A4, SLPI, SOD1, SPP1, STAT1, STAT3, SULT1E1, TGFB1, THBD, TNF, TOP1, TOP2A, TP53, TYR, VCAM1, VEGFA, XDH
